Paper: PMC10679659
Gene lists read by software from the paper's tables and supplementary files (Rummagene). Names were converted to human gene symbols, whatever the organism studied; row order is not kept.

Column: mmc2.xlsx-Sheet1-Gene
Caption: was downregulated (p < 0.01). Fold changes and p values can be found in **Table S2**  Table S2. Fold change and significance of the transcripts of AT7867-treated PP cells vs. control PP cells, refers to Figure 2Q
Genes (82): ABCC8 ABCG2 ACVR1B ACVR2B ALPL ARX B2M CD274 CDH1 CHGA CHGB CIITA CPE CTLA4 CXCR4 FGF10 FGF2 FGF4 FGFR1 FOXA2 FOXO1 FUT4 G6PC2 GATA4 GCG GCK GDF3 GLP1R GP2 HLA-A HLA-B HNF1A HNF4A HPRT1 IAPP IL10 IL6 INS IRX2 ISL1 ITGA1 ITGA6 KCNK1 KCNK3 KIT KLF4 KRT19 LIN28A MAFA MAFB MYC NANOG NEUROD1 NEUROG3 NKX2-2 NKX6-1 ONECUT1 PAX4 PAX6 PCSK1 PCSK2 PDX1 PODXL PODXL2 POU5F1 PPY SLC16A1 SLC18A1 SLC2A4 SLC30A8 SOX17 SOX2 SOX9 SST SYP TBX2 TERT TPBG TSPAN1 UCN3 UTF1 ZFP42
